Paper: PMC6442390
Gene lists read by software from the paper's tables and supplementary files (Rummagene). Names were converted to human gene symbols, whatever the organism studied; row order is not kept.

Column: supp_gr.239442.118_Supplemental_Table_S13.csv--80_genes_encoding_for_protein_components_of_the_ribosome
Caption: Supplemental Material
Genes (80): RPS27A RPS25 RPL32 RPL36 RPS15 RPL28 RPL23A RPL35A RPS27 RPL10 RPL24 FAU RPLP0 RPL19 RPLP1 RPS14 RPL36A RPL41 RPL22 RPL18A RPS5 RPS3 RPL38 RPL6 RPL31 RPL35 RPL27 RPL21 RPL13A RPL9 RPS23 RPS16 RPS28 UBA52 RPS11 RPL7A RPL12 RPL10A RPL17 RPL30 RPL14 RPL34 RPS4X RPSA RPS3A RPL13 RPL5 RPL3 RPL4 RPS13 RPS17 RPS10 RPL39 RPL37 RPS8 RPL26 RPS21 RPLP2 RPS26 RPL8 RPS18 RPL11 RPS9 RPS2 RPS15A RPL37A RPS24 RPS29 RPS6 RPL27A RPS12 RPS20 RPS7 RPS4Y1 RPL7 RPL15 RPL23 RPL29 RPL18 RPS19

Column: supp_gr.239442.118_Supplemental_Table_S10.csv--The_30_genes_encoding_for_TCA_cycle_related_proteins
Caption: Supplemental Material
Genes (30): SUCLG1 OGDHL IDH2 ACO2 ACLY DLST MDH2 IDH3G MDH1 ACO1 DLD IDH3B PCK1 SDHA PDHB PC OGDH IDH3A PDHA2 SDHC CS SDHB PDHA1 SDHD DLAT IDH1 FH SUCLG2 PCK2 SUCLA2

Column: supp_gr.239442.118_Supplemental_Table_S7.csv--Novel_disease_candidate_genes_encoding_for_accessory_subunits_of_EM_complexes
Caption: Supplemental Material
Genes (39): PCGF5 INO80B MEN1 ACTL6A SIN3B SMARCD1 MRGBP SMARCC1 TAF5L RBBP4 ACTL6B PCGF1 SMARCC2 WDR5 SAP130 SMARCB1 RNF2 RING1 PHC3 SMARCE1 RBBP5 HCFC2 INO80D PAXIP1 SIN3A TAF5 EPC2 PCGF3 RUVBL1 TAF4 RUVBL2 WDR82 GATAD2A TRRAP SPTY2D1 PHC1 SUZ12 NCOA6 EPC1
